Source: Rummagene, which extracts columns of genes from supplementary tables. Genes are given as human symbols even where the study used another organism, and not in the table's order.

Genes (10): TENM2, DAP, SH3PXD2A, MOB3B, FANCM, ARMCX4, PDE1C, KSR2, ZNF420, KLHL5
Column: 40659_2015_51_MOESM1_ESM.xlsx-工作表1-Unnamed_9

Paper: PMC4624597
